Paper: PMC7598922
Source: Rummagene, which extracts columns of genes from supplementary tables. Genes are given as human symbols even where the study used another organism, and not in the table's order.

Column: pcbi.1008338.s002.xlsx-Normaxia_vs_Hypoxia-geneName
Caption: at least 5% differential expression between somata and neuropil, or |ΔPBI|>5% (see Table in **S1 Table**)  Differentially expressed circular RNAs.Differentially expressed circular RNAs (DECs) detected from seekCRIT analyses on three datasets: Somata vs. Neuropil, Normaxia vs. Hypoxia, and CTRL vs. IR12.(XLSX)  Click here for additional data file
Genes (43): ANKRD12 ARHGEF28 ASH1L ASPH BMPR2 CAMLG CCNB1 CHD2 DCUN1D4 DNAJC3 DYNC1H1 ERBIN ERCC6L2 ESYT2 GLCE GLS ITPR2 MACF1 MAN1A2 MIB1 MIPOL1 MORC3 MYO10 NFIB NOX4 OGA PCMTD1 PDLIM5 PLOD2 PREX2 RANBP2 RARS1 RBM6 SCMH1 SYNE2 TASOR THSD1 TNFRSF21 TNPO3 URI1 USP25 UTRN ZNF292
